Source: Rummagene, which extracts columns of genes from supplementary tables. Genes are given as human symbols even where the study used another organism, and not in the table's order.

Genes (13): ABCC2, BEST3, CREB3L3, CYP24A1, DSG4, GAL, GIP, IGF2BP1, MUC13, RAB3B, TFF1, TRIM15, UGT2B7
Column: Table_6.docx-0-Gene
Caption: high TILPI group were associated with the therapeutic sensitivity of 7 candidate drugs (P<0.05) (**Table S6**)  Click here for additional data file

Genes (34): ABCC2, BEST3, CREB3L3, CYP24A1, DSG4, F2, GAL, GFY, GIP, H1-3, H1-5, H2AC16, H2BC14, H3C11, H3C12, H3C2, H3C7, IGF2BP1, INHBE, ISM2, KLRC2, KYNU, MAGEA1, MUC13, NDP, PRL, PRR20G, PTPRN, RAB3B, TFF1, TRIM15, TRIM40, TRPA1, UGT2B7
Column: Table_5.docx-0-Gene
Caption: groups, and 57 up-regulated genes were found in the high TILPI group (Figure S2I) (**Table S5**)  Click here for additional data file

Paper: PMC10349266
